Paper: PMC10171177
Source: Rummagene, which extracts columns of genes from supplementary tables. Genes are given as human symbols even where the study used another organism, and not in the table's order.

Column: 41586_2023_6063_MOESM4_ESM.xlsx-ml41081_targets_with_elispot-Gene
Caption: by immunogenicity as previously described16. mRNA vaccine neoantigen characteristics are detailed in Supplementary Table **5**  Supplementary Table 5
Genes (197): ABCB10, ACAN, ACP2, ACTC1, ADAMTSL1, AIFM3, AKAP9, AKR1A1, ANGPTL2, ANK1, ANKRD13A, ANO2, AP1B1, AP2A1, APOBEC3D, ARAP2, ARFGEF2, ARHGAP35, ASCC2, ATOH8, ATP9B, B4GALNT3, BCORL1, BLTP1, BOC, C2CD4D, CABIN1, CAT, CCRL2, CDK13, CDKN2A, CDO1, CEP192, CFAP126, CHEK1, CIC, CIMAP1A, CLN8, CLSTN1, CLTCL1, CNOT11, COL4A6, COL5A1, CTNNB1, CXorf38, CYP8B1, DCHS1, DDR2, DEAF1, DNAJC10, DNAJC11, DNALI1, DOCK1, DOCK11, DOCK2, DOCK4, DPP4, DPP8, DSTYK, DYSF, EDC4, EDRF1, ELFN2, ENPP3, ETS1, EXD3, FAM111A, FAM229B, FBXO7, FCSK, FOXD2, FRY, GARNL3, GAS7, GLI3, GPAA1, GPR75, HHIPL1, HIVEP3, IDS, IFT140, IGSF8, IGSF9B, INPP5D, IPO5, ITIH2, KRAS, KSR1, LAMA5, LEKR1, LGMN, LMTK2, LRRC26, MAMDC4, MAP1A, MAP3K1, MAST4, MCF2L2, MED13, METTL3, MEX3D, MOV10, MRPL53, MUC16, MYH10, MYLK, NDST1, NIPBL, NOS1AP, NSMF, NUDCD1, NXF1, OPRL1, OSR1, PDCD2L, PDGFRB, PDPN, PDZD11, PEPD, PGAP6, PGM1, PIK3CA, PLEKHA6, PLEKHG4, PLPP4, PLXNB3, PPP1R7, PPP2R5D, PRDM2, PRKAB1, PRKDC, PRPF19, PRRC2A, PRSS23, PSD3, PSME3IP1, PTPRN2, PTPRZ1, PXDN, RAB11FIP5, RADIL, RASGRF1, RHOB, RNF213, RPGRIP1L, SACS, SCAPER, SCYL2, SDK1, SETD2, SETD3, SF3B3, SFMBT2, SHFL, SHROOM3, SIPA1, SIRT3, SLC12A9, SLC25A23, SLC39A6, SLF2, SLITRK1, SMAD3, SMAD5, SNX20, SP4, SPCS3, SSH2, SSTR5, STEEP1, STON1-GTF2A1L, STX10, SYT7, TAS2R43, TGFBR2, TLN2, TMEM43, TP53, TRAF7, TRPM8, UBE2G2, USP44, VARS1, VASH2, VWA3B, VWF, WDR90, WNK1, WNT5A, WNT5B, XRCC5, ZKSCAN4, ZMAT1, ZNF570, ZNF594, ZNF805, ZNF91
